Paper: PMC3758997
Gene lists read by software from the paper's tables and supplementary files (Rummagene). Names were converted to human gene symbols, whatever the organism studied; row order is not kept.

Column: v1.xml-Table_3-Unnamed_1
Genes (6): IL17RC, LTA, ICAM1, IL1A, TNF, IL13
